Paper: PMC8024778 (part 4 of 4)
Source: Rummagene, which extracts columns of genes from supplementary tables. Genes are given as human symbols even where the study used another organism, and not in the table's order.

Column: iovs-62-4-1_s010.xlsx-Upstreme_regulators_Diss_48hr-Unnamed_0
Caption: without enzymatic treatment, also showed differential expression of multiple EMT-associated factors and RPE-specific factors (**Supplementary Figs. S6**)  Supplement 10
Genes (714): TMSB4X VSX2 TCF3 ILF3 OGT ATIC MYOCD FOXO3 NTRK1 SEL1L ZNF382 IGFBP4 IGF2BP1 DTX1 UPF1 TFAM MLXIPL SOX3 B4GALNT1 ERBB4 BNIP3L RANBP9 IFNG TGFB3 ITGA3 SIRT6 ANXA2 BARX2 LDLR TSC2 PPARG CHRM3 MPZ TBX2 TAC1 RYR2 DDX5 TFAP2C EDNRA MBTPS1 GJA1 POR PRKAG3 MEN1 SRC NR1D1 FASLG IL1A NDRG1 ROR2 EGFR CERS4 OBP2B ELAVL3 PECAM1 GLI1 KRT14 TCF7L2 TCF4 NELFE PTTG1 COMMD1 FDFT1 SLC2A1 DKK1 ICMT BRD2 PRKCB TFEB ERBB2 SBDS NCOA3 RCE1 KIT ACTB RAB1B MECP2 ELOVL2 PPARGC1A PTEN HTT TGFA JUN ITCH NUPR1 SOX10 DSP IL5 ADRA1D ELAVL1 ATF7 S100P SYK NPPB SRSF6 PTF1A CYB5R4 NR3C2 BRCA1 HOXA5 MEIS1 TNFSF13B OSM RORA LAMTOR2 CUX1 BACH1 APOE MMP3 HDAC6 NR3C1 IL24 LEP INSR DCX OXT BMP7 HRAS ADCYAP1 RBPJ BATF2 CCK BTNL2 AGPAT2 PIN1 BTG1 GFPT1 QRFP THY1 THRAP3 ATF2 LAMC1 APP LPIN1 PBRM1 PLCL2 ANGPT2 RLN2 RB1 GNG2 DGAT1 PRKAA1 MAPK8 L1CAM AZGP1 TGM2 ETV5 EFNA2 GDNF COPS8 USF1 ZBED6 HOXA13 WNT3A HOXD3 ERN1 GATA1 ACACB A2M PNPLA2 BCL2L1 HDAC3 THBS1 TGFBR2 MKNK1 OGA EPHB1 CDK7 SP1 INS CDK1 ACTL6A SDF4 IGF2 TNFSF12 ADRA1B FMO3 CYP51A1 RETNLB ACVRL1 FBXO32 CD24 NFIB TRH E2F6 KLF6 BMP15 BDNF WT1 UBD HAS2 TP73 DCAF1 TFAP4 MTPN CYP7A1 GNA12 ATP2B2 RNF139 ALOX12 FRS2 CEBPB SELENOS TNFSF11 RBL1 ACOX1 TNFRSF1A HSPA5 THPO MYH9 NMNAT1 AVP ACKR3 PFKFB3 LPXN NLRP3 KLF15 ENG PNKD VHL KITLG RPS6KA4 SLC13A1 BMX GH1 CDK4 IL17F ACACA OSMR HCAR2 NKX2-3 CCL5 WNT1 PRKCA CCN2 HSF1 MAPK1 RARG SKP2 LPA SMAD4 TAF4B MYOC CCN5 PTK2 PDLIM2 FGF1 NREP EIF4E DBI CCNK TRIM24 POLR3G CD44 TICAM1 SERPINE1 F2 ADAM9 RAF1 PPARA F10 WAC JUNB MAPT MITF MAFB LIPE EFNA1 NT5E ALOX15 SRSF5 CALCA MYBL2 ACP3 LIMA1 HNF4A HDAC1 DHCR7 CXCR4 KCTD11 FTMT PLAT S100A7 E2F4 E2F3 CASP3 PPARD SMAD5 ERG EIF4G2 SEMA7A SOX1 ELK1 CAV1 FN1 FGF10 FAS PRKCD UCP1 PGR GNRH1 FGF7 AGT TERT STUB1 CMKLR1 MAPK14 KLF3 PTPRR CHRM1 WWOX KRT5 RABL6 RBM17 PTGS2 CNR1 EBF1 ADAMTS12 PTX3 BMP2 RBFOX2 PDX1 ATF6 AGTR2 F3 CREB3 AHR RNF40 BRD7 SOX2 MLX ZFP57 INSIG2 FOXO4 RICTOR MAFF CREB1 FGFR1 EP400 SIM1 KLF4 CD40LG ATP8A2 SOCS1 S100A6 NRG1 ID3 ITGB3 NFYA PEX5L TRAF2 DGCR8 PDGFB HOXA3 CRP PTH GPER1 KLF5 F2R DAXX LMNB1 TNF ADRA1A CCND1 CXCL12 FOXF2 STK11 SLC39A4 IGF1R EPO RACK1 BCL2 MET APC NFKBIA TSC1 PRNP AXIN1 S1PR2 TMBIM6 IRX1 EDN1 TBXT TRIM28 VEGFA NMB MAPK7 YAP1 CDH1 CETP ITGB1 SMARCD3 FURIN TGFB2 BMPR1B NDUFAB1 HOXA10 HDAC10 HGF ADRB3 FOS MAPK9 DACH1 ATN1 FGF21 RET PTGER2 BHLHA15 FOLR1 TP53 AKIRIN2 MYD88 GNA13 RING1 AKT1 RETN PLAG1 H2AX KRAS PRKAA2 SRSF3 TFEC FABP2 SCAP EP300 CIP2A AKT3 NTF4 PLA2G1B CARM1 ABI1 PML LHX2 ACLY RAE1 EDN3 WNT5A MYC PSG1 IPO9 HNRNPA2B1 CD247 MAFK CYBA TSLP NSD2 SOX9 NRAS OTX2 ESR2 MMP1 CD5 SFTPA1 SMARCA4 MAP2K4 SPDEF NEDD9 PLCL1 ZMIZ2 ERBB3 CDK5R1 AGTR1 CYSLTR2 HIF1AN ESR1 ZFP36 TCF12 NKX2-1 CNTF KDM5B TLE1 NELFCD IL1B P2RY1 GDF9 MAPK10 RBL2 XBP1 RAB7A E2F1 PIK3R2 FGF4 RPS6KA5 HDAC4 SHC1 GPNMB NOTCH1 NGF CSF2 PPP1R15A PLCG1 GMNN TP63 SREBF2 NCF1 HNF1B STK16 TSC22D1 COL4A3 RARB FOXO1 GHR VCAN HDGF S1PR3 SIX5 MAPK3 SOX4 EHMT2 PIK3CA ATF3 CCND2 TFAP2A JUP ABCB7 IGF1 VAV1 PKP2 LMNA ATP7B HIF1A IL13 ERVW-1 CAPNS1 ESRRA BMP1 ELK3 PSMC5 MSTN NFE2L2 SSRP1 NTF3 FBXO25 QKI SPTLC2 ALDH1A1 BSG ADAM10 MEOX2 ITGAV SH3BP2 RASSF1 PENK YWHAE USF2 AR GPBP1 MAP2K1 CTNNB1 CHUK PAX7 HMOX1 SMAD7 BRD4 ACOT13 CST5 NFE2L1 MED1 GTF2IRD1 SPP1 STRAP UHRF2 HOXC6 ADIPOQ PSEN1 FOXA2 MTOR CASP8 CREBBP DLC1 FREM1 SH3KBP1 EGR2 XIAP CDKN3 PDCD4 IRS1 PTGES YY1 ARG1 TAS1R3 EIF4EBP2 NAB2 LGALS3 IPMK MAP3K1 FBXW7 EGR1 FSHB TWIST1 EGF BAG1 NAMPT IKBKG RIPK1 RRP1B CAMK2A INSIG1 CHGA SETD2 CCN1 IRS2 PIK3R1 SNAI1 HMGA1 EIF3E MUC1 SUPT16H FOXC2 CEBPA HOXA9 IDH2 MACROH2A1 MYCN BMP6 PRL ZNF106 STIM1 STC1 SPHK1 TRIB3 RAP1GAP MAFG HIC1 IFRD1 MAX IL3 COL18A1 ALB MDM2 MBD3 EZH2 ID2 NEUROG1 SP3 EPAS1 RUNX2 CDKN1A LTBP4 CSNK2A2 MFAP2 NFYC CSF1 IKBKB MAP4K4 EDEM1 DRD2 NFYB FOSL1 HOXA11 BCO1 KNG1 CTBP1 AREG FOXM1 IL6 PAX3 PRKG1 RARA EPHB4 THBS4 FOXA1 MECOM FGF2 ERCC4 NTRK2 NOTCH3 HMGB1 SFTPA2 PPP3CA ITGA5 CD2AP NDP CDKN2A RHOA LIMS1 SERPIND1 SRF IGFBP2 FAM3B FABP5 TGFB1 DCN SMAD3 ELOVL5 COL7A1 PPARGC1B CHD4 TRAF6 SIRT2 TBC1D10A FKBP1B FGF19 CHEK1 RARRES2 SYVN1 STAT4 SMARCB1 ATF4 EGLN1 IL15 SREBF1 TGFB1I1 ALKBH5 FMR1 MTA3 INHA SRSF1 GTF2I LCN2 F7 FKRP FLT1 DICER1

Column: iovs-62-4-1_s011.xlsx-TGFB_TNFA_URA_1ng-2000-2017_QIAGEN_All_rights_reserved
Caption: of reference genes GAPDH, ACTB, SRP72, and CREBBP. Gene-specific primers sequences are presented in **Supplementary Table S1**  Supplement 11
Genes (83): CRH TGFB1 ZBED6 BRD2 TP53INP1 FMR1 CRY1 SMARCA4 GLIS2 HTATIP2 SFN CCL25 MIA PLAA SP1 DNAJB6 NTF4 SATB1 POU2F2 PPP5C PRKCH TP53 ZBTB7A CRY2 KLF3 NUMBL CHD3 UPF1 CDKN1A FGR FAM3B MAPT CCKBR SAT1 MAP3K5 IL18RAP PAX6 WNT3A KLF13 PLCL1 MKNK1 TWIST1 GRHL2 PGR TFAM IRX1 PLCL2 KLKB1 MYOD1 FSHB VHL FOLR1 EBF1 GPBP1 SSH2 SP3 ACSL5 TRPV6 TAF4 BIRC2 GLIS1 IL15 SHANK3 VIPAS39 CTNNB1 NR3C2 CSF2 CD38 EGF SNAI1 IL5 RB1 PIK3CA S100A8 KMT5B HRG RNF111 COMMD1 ITGB4 S100A9 TCF4 MLLT3 GNRH1

Column: iovs-62-4-1_s011.xlsx-TGFB_TNFA_URA_2_5ng-2000-2017_QIAGEN_All_rights_reserved
Caption: of reference genes GAPDH, ACTB, SRP72, and CREBBP. Gene-specific primers sequences are presented in **Supplementary Table S1**  Supplement 11
Genes (49): FGR PRKCD CCN5 HTATIP2 CACNA1A PLCL2 SYVN1 VEGFA DKK1 DNAJB6 MIA VHL FAM3B TP53INP1 NTF4 IL18RAP ELAVL2 CCKBR MACROH2A1 ATF6 ABCB4 NUMBL NOTCH3 TGFB1 MSI1 GLIS2 PPP3R1 RBM5 HRG PLCL1 ITGB4 F2 FGFR3 ALDH1A2 IL1A BMPR1B IL15 CCN2 VIPAS39 SSRP1 PLAA HEXIM1 CCR1 SUPT16H HNF1B SERPINF1 ACSL5 PIK3CA GAB2

Column: iovs-62-4-1_s011.xlsx-TGFB_TNFA_URA_5ng-2000-2017_QIAGEN_All_rights_reserved
Caption: of reference genes GAPDH, ACTB, SRP72, and CREBBP. Gene-specific primers sequences are presented in **Supplementary Table S1**  Supplement 11
Genes (278): AR YAP1 BLVRA TP63 S100A8 PRLR USP19 GNA13 SBDS FOXA2 TEAD2 CHI3L1 CBX3 SMAD2 PBX2 SPRY4 TP53INP1 EGR1 MAP3K1 SMAD7 FOXF2 BAX SPDEF UXT STAT3 MAPK1 ATF3 EGF SUPT16H GLI2 THBS1 SCGB3A2 BMP4 DMP1 CRY2 BIRC5 SP1 SHOX PLCL1 MIA ATF6 RARA FOSL1 ITGA3 IFNG MITF AHR PGR EGFR SMARCB1 ADCYAP1 PBRM1 IL17A KAT2A SMAD4 PRDM8 EZH2 WNT3A TMPRSS4 CDKN3 CAT RPS6KA3 IRF4 ZEB1 MS4A1 PPP5C AFP PFKFB3 SRSF6 CEBPB TBX2 CKS2 PTPN3 WT1 DICER1 MYOD1 MED28 MSTN THRAP3 CR1L PDZK1 PGF MYH11 EDN1 CLEC1B FOXO1 DMPK SFN MYOCD RBL1 TRIM63 HRAS PLCL2 S100A9 OTX2 PAWR HOXB5 SAMD4B FAT1 BRMS1 CCR1 PLG GSTA4 AGER CRY1 PARP1 SF1 FAS MAP2K7 FGFR1 IGF2 MAP2K4 RASA1 ATXN7 PKNOX1 ILF3 CREB1 CHD4 VIM PTH FZD8 PBX1 MAP2K3 OSM TGFB1 IL1A URI1 RNF111 NDN MOS HNF1B VEGFA KPNB1 FOXF1 ITGAV TWIST1 CTNNB1 LGALS3 NFKBIA PTHLH SNW1 E2F2 TPM3 ERBB2 FGF2 PRKCD FGF8 TLR9 ERBB4 MAPK8 IL6 MYCN BMP2 E2F3 USF1 PPP3CB PNPLA8 DNMT1 TNFSF10 ERBB3 PARP2 MYOC ITGB3 NUMBL FOXO3 RHO LSM1 MTPN HGF IL15 TNF CACNA1A RB1 MAPK14 MYB ZFP36 FGFR4 KRAS POU5F1 SMOC2 JUN DGCR8 NYX ITIH4 MYBL2 NSD1 RRP1B APP HDAC1 INHBB SOS1 EOMES EHF PRRX1 TCF4 ZBED6 MED1 SRF COL6A1 AMBP PAPPA GATA4 RSL1D1 IGFBP3 NRL ACVR1B RAX APOE NAA30 EIF3E CSF2 REV1 FN1 VIPAS39 NMNAT1 ACTG1 HOXB1 ABCB4 IGF1 IGF1R SLC4A1 IFI30 KMT2E RNF187 HOXA10 OGA PRL CIP2A MACROH2A1 CKS1B UHMK1 TP73 SMAD3 LAMA1 FGFR2 E2F8 SLC25A5 RBX1 PRDX6 HAS1 PIK3R2 TGFB2 GRID2 GCH1 LIMA1 SSRP1 DMD SPINT2 HYAL1 MYC MAP2K6 SP3 PAM RALA SCT SMARCA2 CBLB CD44 RALBP1 MLLT3 KMT5B TP53 MET LIN9 FGF3 CRIPTO TFAP2A NR3C1 NAP1L1 INHA SLC5A8 CRH PDGFB GNB3 ESR1 AGT CYP2R1 CCN2

Column: iovs-62-4-1_s011.xlsx-TGFB_TNFA_URA_10ng-Unnamed_0
Caption: of reference genes GAPDH, ACTB, SRP72, and CREBBP. Gene-specific primers sequences are presented in **Supplementary Table S1**  Supplement 11
Genes (867): IL17A TNFSF10 PAX5 KLF4 DCN TMBIM1 LPIN2 TNFSF14 TERT BIRC5 FGF3 SF1 TXNDC2 PILRA IL4 KIT PBX2 VIM KLF6 MBP ABL1 POU5F1 LILRB3 B3GNT2 CD40LG TLR4 CYP4F2 HDAC6 GRID2 MAPK8IP1 BAX CNR1 ACTN4 IL13 NEDD9 VTN ZNF254 IFIT2 HDAC10 CRY1 PTPN9 FBLN2 NF2 HOXC6 CITED2 BBS12 NOD2 SERTAD2 FAS SUMO2 ADRB3 PRKCD ATF1 CTSK PARD3 MUC2 DGKZ MUC1 IL1RN LGALS3 COL17A1 EPAS1 LTBR SH2D3C PLAA TNFRSF10A H1-10 TYROBP SERPINA1 GDF11 RDH16 ELP1 XDH FBN1 AGER RBPJ MAPK1 MAPK11 HDAC1 CCL5 TGFB2 CD72 MAP2K3 ILF3 PIK3R1 CNGA2 TNF MYC PPARA GNRH1 RETNLB HSPB3 SUMO3 AKAP11 STK4 AHSG RABGEF1 ID3 RASSF1 COL4A3 MAPK9 GLIS2 EGFR COL18A1 S100A14 OSR2 CLDN1 HAMP FSCN1 EIF2AK1 AXL FGR ASH1L TFRC PTAFR TRADD MEP1A SCGB1A1 IL9R RARG TFEB SPARC MAP3K3 NRXN1 PLAT GIPR WNT5A BMP2 TIMP1 NOTCH2 MYOCD BTRC IL17C CCL15 SCT GCA BIRC3 ELANE PTHLH PLCL2 MEOX2 PRTN3 THBS1 AKT1 ALB REL OTX2 GABBR2 FSHB WIF1 FCGR2A ARL5B RNASEH2A CHI3L1 GDF5 LRP1 HSPB8 ZNF24 FGG TWIST1 RBM8A STX11 FOXM1 ARHGEF2 INHBB DHX15 IL36R ESR1 ACSL5 STAP2 RYR2 ZXDC EGLN1 CHD3 IL19 EIF2AK2 SEMA3A CRH PTGS1 ANKRD42 SPP1 RHOA BAG4 SOX1 CAPN2 GNAI1 RALA SUPT16H TAC4 ZC3H12A STAT1 PRKCA MAP2K1 STX2 SFTPD CPB2 NFKBIA RHOB ADAM17 HPX CLEC2D ACOD1 MYOD1 SERPIND1 DPP4 VCAN ELAVL1 SSRP1 EOMES GDF15 GPX4 FGFR1 EEF2K FOS JUNB PTGIR VHL ERBB2 DUSP10 TNC LGALS1 TIMP3 BIRC2 SP3 ARHGEF25 NR1H2 NR3C1 CACNA1A PRLH ERBB4 SCGB3A2 GALP AZI2 TNFAIP8 RHOC CAPN1 LAX1 HEY1 TRAF2 TBC1D23 RNF111 LAMA1 THBS2 AR PRKCI TNFSF12 AKAP10 PON3 PDCD4 SOX2 SQSTM1 SMARCA4 BMP4 GCH1 SIRT3 PPM1A BRMS1 MYH11 EHF RIPK1 PRDX6 AKAP12 ETV5 GNA14 CD40 GNB2 IRF4 PGK1 DHCR7 RAC1 SERPINA4 EDN1 CCNA1 ALOX15 HSPB6 CXCL12 CD300LD MCF2L SIGLEC1 ADM SELL SRSF6 VCP INHBA TLR3 CC2D1A PROC ZFP36 MARCO JUN BID GATA4 ZBED6 SEMA3F ZFP64 FGA FPR1 EGF F10 GRB2 APP CDK5R1 TPSG1 CR1L CIDEC ZNF85 A4GALT KRIT1 BGN LAMC2 PPP5C ROR2 COMMD1 TPM2 BTBD7 FASLG CDKN1A CKS2 FGF8 ITGB3 TNFRSF12A TLR7 LPAR1 CES1 AFAP1L2 TP53INP1 PILRB LRPAP1 TNFSF15 SP1 STK40 RHPN2 AGT GRAMD4 NR3C2 NRCAM ZNF528 TAF4B CCND1 CCL3 NYX SENP6 MSLN NFKB1 RNF187 JUND IGFBP3 ELL2 RAB7B GSTA4 SNW1 NGF FCMR TMPRSS4 AMBN FOSL2 IL32 HOXA10 RSL1D1 TPST1 RASA1 FAT1 PPIF PECAM1 IL17B PSMB8 FGFR2 ADA FPR2 LPL HAS1 ANXA2 ZC3HAV1 MYCN MPRIP SLC40A1 IBSP CTSC LYN FST IL10 SPOCK1 SCARB1 SFRP5 CHUK KCNMA1 SMAD4 CST5 NMU RARA SMAD3 MAPK13 PGR NFKB2 CSF1 NCOR2 ID2 WNT4 TP63 CREM SAMD4B P2RY1 JAK1 RAPGEF1 MYD88 VEGFA REV1 TNFRSF10B USP25 TAF4 CFI TRPV4 RELA HAND2 SMAD6 NUMBL CARD9 IL6R TNFRSF6B TGFA FOSB CYP27B1 NLRP3 PTEN ESR2 SUZ12 FGF16 IFI30 ARRB2 TUT4 DDR2 S100A9 CGA PBX1 C3 IL18 RAB10 SELP KCNK2 NPR1 IGK NLRC3 FSTL3 SOX3 THRB IL25 ORM1 NCKAP1L PKM GLP1R TNIP3 SPTBN4 SMAD7 IL1A PTX3 TCF4 KL MAPK8 PLA2G2A TPSD1 CXCR4 LRP6 SLC22A3 RIPK4 PLG MS4A1 VEGFD ABCB4 GIT1 ADRA1A P2RX7 F13A1 NCOA2 PSMB10 NKX2-1 SERPINB3 RAX EGR1 MLLT3 GNA15 CR1 CYP2C8 S100A12 MAP2K4 KNG1 HOXB1 FOXL2 THY1 TFAP2A GLI2 ZBTB17 FADD TP73 LY6E IL9 PRMT2 GMNN CAMP F3 URI1 IRF1 RNF122 NOX4 HLA-C BCL2 KCNJ6 CABIN1 C3AR1 LECT2 PELI2 MARCHF6 NUCB2 PRL MAFB NPLOC4 GMFG FOXO3 PTPN12 SCARB2 IKBKG HYAL1 AGTR1 SPON2 GAB2 RBX1 INHA IGF1 TGFB1 TIMD4 PKNOX1 LPAR3 FAM20C FFAR2 EPHX2 UFD1 MOS SRC GNA12 HTT IFI16 CD274 RHBDD3 PRNP PGF TLR10 CCN2 TNFRSF18 KLKB1 ITIH4 ERBB3 PROS1 RSPO3 SWAP70 GLI1 KLF2 SLC39A4 NAMPT CLEC7A ITGAV EZH1 MAPKAPK2 PTGS2 TICAM1 ZNF708 E2F3 F2 CYBB RNASE1 DCX IKBKB GLDN PIP5K1B ATF4 SIAH2 IL36G MAP2K6 SNAI1 HOXB5 BDNF APOE ITGB1 FGF2 ACIN1 SOS1 TSLP HGF NOS2 S100A6 CCL2 NCF4 HRG ANXA1 WT1 SOCS5 TLR8 KCNJ9 PLAUR IL1RAPL1 CYP1A2 PRKCB TYRP1 MED1 EZH2 GNAI3 SYNCRIP SGMS1 DERL1 NPM1 BMP6 CRY2 ACVR1B MIF IFNGR1 GBA1 CRIP2 MAP3K4 ERG IL36RN TLR9 BACH2 GPBP1 C1QTNF1 HTATIP2 INSR GFI1 PRKCQ SMPD2 RNASE2 IL17F BUD23 ILK PTPN3 HSPB2 EIF3E IGFBP2 CRADD AHR EREG IFNB1 ZNF300 UHMK1 PPARGC1A DGKH AKIRIN2 TSC22D1 ANGPT2 ECSIT LSM1 MMP12 IRX1 QKI CKS1B NXF3 INHBC ZNF431 STAT6 S100A8 NLRP12 RHO EP300 SFTPA1 SOX9 RASGRP4 SPRY4 RB1 LIPG TNFRSF1A MAPK14 EDNRB ITGB4 RALBP1 S100A4 TP53 AVP TPM1 KCNJ5 CCL1 PLEC PFKFB3 CCL18 CALCA PDGFB CLEC4M CYP2R1 CD44 FN1 CDH4 EZR MAGI2 PPARG MTPN IGF1R IL10RA HSD17B14 RPSA TNFSF11 LILRA4 ITGB2 PPP1CC STAT4 PAEP LCN2 NPY KRAS SPDEF IRAK1BP1 RXRA NOS3 TRAFD1 ADCYAP1 LPAR2 CAPNS1 CAT CCN5 KLK1 MERTK CRP SERPINC1 VIPAS39 WNT9B MACROH2A1 PIWIL4 ACKR1 BRD2 FLT4 ITGB6 KMT2E CLEC6A BST2 BMX CCR2 ZNF43 WNT3A CD163 ZEB1 CXCL6 LHX2 PLCE1 ARHGAP26 SERPINB7 STUB1 CASP10 HMGB1 STAT3 VAV2 GDF9 CTNNB1 IL1B GATA6 IL5 CREB1 CCN1 AREG GAST FGFR4 PTH F2R HIF1A MEF2C RASSF8 IL6 SMAD2 CFD GPR32 IFNG TGFB3 ARHGEF12 HS6ST2 CLIC4 MGLL TNFRSF9 FOSL1 ATF3 TRPA1 CCR1 HRAS ZMYND10 CX3CL1 GNLY ICAM1 JAG2 YES1 DNM2 HMOX1 CLU ADAMTS1 BRD4 ZNF100 ZNF429 ZNF665 SFRP2 DDT IRF6 OSM SYVN1 CEACAM5 MAPT TMEM9B TREM1 TGFBR2 CYLD ASCL1 PTK2 SERPINE1 HNF1B KMT5B TSC22D3 CDKN2A GPBAR1 GPR132 TLR1 RET BPI ARID5A SERPING1 SYK PF4 STK11 TNFSF13B SLPI OLR1 TGM2 MSTN PRKAB1 IL31 PDCD10 FXYD5 NUPR1 MC2R PTGER4 LGALS4 HSD11B1 DMP1 GSK3B PLCB3 MVP HEY2 IL18RAP ITGA5 CCL4 CSF2 MET FOXA2 GNB1 PLAU PAM ADRA1D IL15 NPY5R PHGDH CCM2 MAP3K1 ROBO3 ZNF217 CCL17 ELF3 RETN PDZK1 KLK8 STK38 IL36B NEUROG1 ITGA3 LRRC4C PLCL1 NFKBIB PSMD14

Column: iovs-62-4-1_s011.xlsx-TGFB_TNFA_URA_20ng-2000-2017_QIAGEN_All_rights_reserved
Caption: of reference genes GAPDH, ACTB, SRP72, and CREBBP. Gene-specific primers sequences are presented in **Supplementary Table S1**  Supplement 11
Genes (368): TGFB2 MED1 AMBP GDF9 DEK ACVRL1 SERPINF1 BMP6 SP1 SQSTM1 GDF11 IRAK3 BRMS1 GNRH1 ITGAV SNAI2 UHMK1 TBX3 PKNOX1 HEYL HDAC1 PGR MXI1 RHOB COL2A1 FN1 NR3C1 ETS1 ADORA1 TLR1 FGF8 NTF4 FGFR1 CTNNAL1 MDGA2 HEY2 ERC1 BIRC3 IGF2 SNW1 CD44 IKBKB ING4 ARNT PLG SPTAN1 SAT1 TP73 ZIC3 BMP2 DPH5 CBFA2T3 PLCL2 ABCA4 MAP3K1 SPRY4 TGFB1 CHEK2 PTP4A3 SCGB1A1 ADORA2A PRL MAP2K1 UXT BMX INHA NFKBIA SH3BP2 INSR FAT1 LGALS3 GFI1 IL1B JUN LECT2 SUPT16H ADRM1 DNAJB6 COL18A1 PLCL1 CCN1 THY1 ABCB4 DHX9 PTPN3 LCN2 VIM HTT PDZK1 DDX25 IL6 NAB2 FOSL1 GATA6 CFI NOS2 RELA VIPAS39 EGFR PBX2 IL13 SMAD3 IL1A NT5E PSMB10 GLIS2 NCOA1 NUMBL SPARC HIF1A SERPINE1 FSTL3 MAP2K4 TERF2IP VEGFA MAPK8 RNF111 ADRB1 IRS1 MAP2K3 PHF21A CHUK KLF6 RALA PIK3R2 OGA TBX5 CTNNB1 KITLG APOE HOXA10 TAF4B MIA ANGPT2 JARID2 ERBB4 FGF3 HIPK1 NCAM1 BCAN EGF MPL HNF1B ZFP36 CMA1 PKP2 HAND2 PGF DGCR8 TGFB3 DDR1 SCP2 SETDB1 CREB3L4 PSMB8 SMAD4 ZNF613 SIM1 IGF1R GLI1 MAP2K6 TP53INP1 GNA13 PML NANOG IGF1 DOCK3 PRKAA1 INHBB CXCL12 ITGB4 TAF4 AGXT IL4 ACVR1B EDN1 TWIST1 ALDH1A2 PRDX6 ITGB3 MYOD1 PRKCA HEY1 H3C14 MAPKAPK2 PAX4 PRDM8 PLAUR DSP BMP10 BCL2 FOXF1 PRKAA2 VTN PPP3R1 SPINT2 LDLRAP1 MYH11 EZH2 CFD MYCN ITGB1 FGF2 IL33 NREP FOXO3 BRD2 BLOC1S5 EDNRA COL4A3 PPARA RASA1 ZEB1 IFNG CEBPA GNA15 SF1 S100A8 SLC4A1 DAB2 SNAI1 WNT5A GDF15 MXD4 LAMA1 PTPN1 SRF ACTG1 OSM ARNT2 APP SSRP1 CDKN2A CCR1 HDAC2 NR1H2 FGFR2 CLCN5 ZBP1 MACROH2A1 PITX1 PDGFA TMPO LIPE RALBP1 PTHLH ANKRD17 CSF2 MAPK8IP1 PAM NHERF1 PRKCD TERT SYK KLF2 VHL ILF3 NFKBIB AHR TOX EPO ITIH4 HOXC8 NEUROG1 MXD3 WT1 PDCD4 MBD2 DCX HOXB4 NRG1 HTATIP2 F2 TP63 ADCYAP1 ITGA3 PI3 AGT AIF1 RHOA HOXB5 FGR S100A9 PSMB9 MYOCD GPC1 NOTCH3 ATG16L1 HRAS MEF2C MYT1 IFI16 TP53 TWSG1 ACVR2A KDM1A MFAP2 SMAD7 STAT3 CD46 TREM2 PLAA CLEC4M FOXG1 ERBB3 SOS1 GABBR2 LTBR GATA1 SIAH2 ENG CST3 CR1 LY6E CFB VCAN NCOA2 LIMA1 FECH RPS3 TMPRSS4 MPZ RSL1D1 HNF1A DDB2 CYP2R1 MYD88 THAP11 BMP4 KLF13 JUNB MUC1 CR1L SUZ12 GH1 SCT CCKBR MAP2K7 CFTR GAB2 ERBB2 IL18RAP NOX1 PLA2G5 AR SP3 ITGB6 NR3C2 PRNP ST8SIA1 HGF LTBP4 MYC FAS TNFSF10 PTN PDX1 SPDEF HMOX1 NOTCH1 TCF4 KRAS ERG CUZD1 DICER1 SOD2 FKBP4 TNF

Column: iovs-62-4-1_s011.xlsx-TGFB_TNFA_URA_40ng-2000-2017_QIAGEN_All_rights_reserved
Caption: of reference genes GAPDH, ACTB, SRP72, and CREBBP. Gene-specific primers sequences are presented in **Supplementary Table S1**  Supplement 11
Genes (1488): EIF2AK1 CHRNA7 THY1 PLCD1 ERBB2 ZBTB33 APC CTSE PTGIR SPTAN1 IL36RN NPLOC4 GATA1 SYVN1 ATF3 S100A9 SNCA ATP8A2 MEF2C XDH PLP1 S100A10 GNAQ ELP1 GPC1 HEY1 AZGP1 IRF4 FOXA1 ETV3 SERPINA4 NUCB2 KMT5B CTSD ITGA3 TRAF6 CX3CL1 IRF1 MBD3 RARA ERBB4 TGFBR1 TRIM29 INSIG1 AXL ENO1 HGF CCN5 CCL11 SNW1 TLR9 FGF16 APOE IL12A IL1RAP IL7 CDK2AP1 RTKN ITGA1 NHERF1 STX2 WT1 EHF ACOD1 LEFTY2 RGS3 LAMA1 MAP2K4 SEL1L GJA1 KDM5B ADRA1A PRTN3 CDH1 RPS6KA5 GLI3 PNN STK16 HBB CDK7 ITGA2 CREBBP DRD2 KLF5 HDGF CD28 FYN IL1RN CARD8 PRSS8 CCN2 NEDD9 PPBP GAST RARG KCNIP2 OSCAR HSPA9 EPHB1 MAPK13 SCARB1 GLIS2 LEF1 HS6ST2 MAP2K7 MAFF RNASEH2A CRIP2 ELF3 AHI1 ECSIT CLOCK ESR1 CACNA1C NRIP1 CRP EPHB4 ANGPT2 TNIP3 ZMYND10 PLAT GIT1 PROK1 MAPK14 POU2F2 PKD1 AIF1 TLR3 CHRM1 RHO ETS1 PSG1 LHX1 SIRT6 ZEB1 FURIN CSNK2B EFNB2 NT5E TGFB2 CD163 PTK2 EDNRA IL4R RBM14 SPTLC2 CD44 HHEX FLI1 GPR32 SIGLEC1 PTGER1 CRYAB BID UCP1 ADRA1B LSS POU5F1 NRCAM LIPG PPARG UXT SPARC IL22 SMAD4 VLDLR GTF3A TNFRSF11A TRIM38 MAPT MAPK11 SFTPD CDK9 SMAD1 FOSB LILRB4 SOX6 TRAF2 LIMA1 ORMDL3 WNT7A ELK1 CCL2 MAP3K11 AFAP1L2 ADAMTS5 SLC9A1 TLE1 ATF4 KLK5 LUM FN1 PRDM16 OTX2 VTN ATG16L1 MSR1 TOLLIP MAPKAPK2 BMPR1B CCL1 CRH SELP CHRM3 IGF1 CFLAR RSPO3 IL2RG SMPD1 PDGFD SMARCD3 IL3 CHI3L1 LTA MACROH2A1 PLA2G2F TRPV1 ELN LPAR1 ATP9A MBD2 ALDH1A2 SART1 HOXA13 RHOA MMP14 BRD2 PRDM8 PLG GPX1 CCNT1 TWIST2 TFPI BICC1 ZBTB17 IRAK1BP1 LPA RAF1 FBXO42 PRKCA VIP YWHAZ MMP9 MESP1 MGAT5 STRAP CD36 FANCC PDPK1 MUC1 USP6 IL6 JUN RORA FRMD6 TFR2 TLR8 GDF2 HDAC6 ROCK2 EFNA3 IL1B FOXD1 DGCR8 NCOA3 FASN ANXA1 NOTCH3 RCAN1 FGF4 CLDN2 FGF13 FKBP8 CDK5 THBS4 SSPN CASR MAX PTGS1 BCL6 MIF TMEM9B CCNA1 ZBTB16 NOS3 CCR2 VEGFA FBLN5 RPS11 FHIT SDC4 GMNN TMPO MAP3K8 RELB PLAG1 PLCL2 WNT4 APOA2 WNT3A RXRA RPSA NR4A3 TPM3 RPL35A MYLIP IFNGR1 LILRB1 COL4A3 TAF9 ERN1 PRNP NRAS CDH11 RAPGEF1 TNFRSF10B ADIPOQ C5AR1 CCL5 GAPDH GSK3B TBK1 ADRB3 DGKH SHC1 PDCL CD86 TNFSF15 NKX2-1 TAB2 ATN1 PBK HOXA9 ARHGDIG NFKBIA GLDN NR3C1 VIM NFKBIE EGR1 ASCC1 RETN NFE2L2 KCNIP3 BRCA1 POSTN YAP1 CCL3 IL9 FBXW7 PPARGC1A INSR PRKCE TLR5 PIK3R1 PGRMC1 EPHX2 NHERF2 WIF1 SAMSN1 NUPR1 MTA3 WSB1 HOXD3 BMX CTR9 IL1R2 PIWIL4 F13A1 SMAD6 TGM2 PRL CDKN1B PTHLH IPMK ITGB2 CGA INHBB DUSP4 NOS2 DACH1 CST5 CNR1 IKBKG IL5 TNFSF10 LGALS1 HSD17B14 RPS12 CCR1 GLI2 RIPK2 TSC2 ISX LAMA3 NPR1 NFIL3 TAB1 ALOX5 NDFIP1 SKIL MAP2K1 FMR1 PML RHOC TMBIM1 APP RHOB CIP2A ANLN E2F3 CLCN3 BTRC BMP4 ADIPOR1 HSD11B1 CDH4 MTG1 MAPK12 NRG1 ABCB4 APLN NOX5 ADAM9 CNTF CPEB1 THPO CD40 CDC73 MYD88 USF1 LTBP4 HOXB13 LRP8 GNA14 NOTCH1 ROR1 GNA12 TNFRSF8 BUD23 SERPINE2 PBX2 FADD LGI1 CRADD NOX1 ITGB8 PHB2 OCLN TRAIP SPRY1 LILRA2 PPARA STING1 HDAC1 SIM2 IL13 DPH5 RNF111 RELA DAPK1 MYOD1 LGR4 IL26 DES ICAM1 CXCR4 TNFSF13B VCP SP100 FGF18 PIP5K1C LILRB3 PTGER4 ZNF382 FAS HNRNPK CCN6 TYRO3 ELAVL1 ZNF217 OPRM1 STAT6 RETNLB BMP15 BAG4 HMGA2 LRP6 CYP1B1 NCAM1 CLDN1 KCNE3 SSBP2 F10 ABL2 FOXP3 ZKSCAN3 DDR2 WWP2 MAFK OTX1 CREM NLRC3 PTGES CD99 RIGI YY1 FGF8 SRSF3 PDZK1IP1 GCG HDAC10 PRDM1 PTPRJ MAP3K14 ARNT DOCK8 CRY1 BCL2A1 PADI2 NAMPT IL36B SHOX2 ADAMTS12 SMPD2 TERT IRAK3 SFTPA1 PHLDA1 TYK2 IL36A ID3 TAF4 INS SMO LYN HDAC3 MYOCD FBLN2 HSPB8 ETV6 THBS1 ADAMTS9 MARCO EIF3E SPHK1 GAS6 SFRP1 IFI16 HNRNPAB XRCC5 LMO2 MAML1 SMAD7 FFAR4 LPAR3 CSK ADCYAP1 NR1H4 AGRN LHX2 ENPP2 H3C14 CALCA PDX1 EREG IFNLR1 SKI PSEN1 ACSL5 CDKN1A HSPB3 SLCO1C1 NDRG1 POMC ADORA2A ERF EDN1 USF2 DTX1 PRLR TCF7L2 SENP1 ADRA1D RNF31 NELFB WWC1 POLR2A PIP5K1B TFEC PTN HCAR2 SIAH2 TFEB AKT1 TAC4 MAP3K3 TMSB4X POU2F1 ZBTB20 PF4 ZBED6 SNAI2 CDK5R1 HNF1B ALB LTBP1 SOCS1 TNFRSF1A PLA2G10 BCL3 MUC2 PLD2 TNFAIP6 RNH1 RIPK1 LEP ITGA6 IL17F SLC13A1 PPP3CA CHUK GPR65 SOD1 TSLP IGF1R SELPLG GJC1 IKBKE FLT4 STAG1 LOX F7 NAA10 SBDS HSF1 A4GALT PTGS2 SDCBP PLA2G1B PTPA B3GNT2 PTPN22 RAB4A PIAS4 SERPIND1 FOXL1 BMP2 IL4I1 MAP2K2 WNT1 PDE3B PAK1 IL2 BGN STAT5B PDCD4 NRTN WWTR1 ITGB1 CFTR CXCL10 PIM1 TLR2 KLKB1 DNAJA3 LRP1 PODXL HAS2 GPX4 ERBB3 DEF6 ACP1 CREB3 CLIC4 MECOM PGR NPSR1 HOXA10 P2RX4 NR1H3 NEURL1 IL17B CACNA1A ICMT KRAS NR1I3 PROC SIGIRR SULT1E1 MTOR CCL21 MEP1A MSTN TERF2IP TNF GDNF ZFP57 ZNF300 NF2 SH3KBP1 RORC LBP DRP2 VCAN ZMIZ1 SIRT1 HSPB2 IL18RAP DDR1 TNFSF14 REL CD24 ZNF384 FOXC1 AREG SP1 IGF2 TPSD1 TLR6 ADORA2B HSP90B1 BMPR2 DICER1 TNFRSF18 GPS2 SPINT1 INSIG2 KLF6 IFIT2 PTCH2 CD14 ACE2 NEUROG3 ASH1L NFIB ATP7A NFYB ZUP1 IRF7 HOXA5 NFATC2 ETS2 P2RX7 WASHC1 NFKB1 PPP2R5C SOX2 SP3 IL10 HOXB1 MEMO1 ILK PIK3CA TAL1 STAT4 RET FGF2 GMFG SMAD2 MYBBP1A GFI1 CEBPA PDGFC CYP2J2 CCND1 GADD45A HOXD10 IL18BP ANGPT1 DMD URI1 NR4A1 TAC1 NFKBIB STAT5A BDNF SPIB HIPK1 PILRB MFAP2 FOXF1 TGFB1 IL36R DNMT3L PRKRA TREM2 S100A8 FCGR2A IL36G PIK3CG KLF10 NMNAT1 NFATC1 PLA2G2D PTH TIRAP MMP12 S100A4 RALA ADAM10 CYP2C8 SUZ12 SOX1 LCAT BAG1 TAF12 NHLH2 HDAC2 PAX3 EFNA5 VBP1 HTT FOSL2 ERC1 THRB ATIC ZIC3 CLEC6A GALP TFAM DEK HPSE SMAD3 PGF FOXA2 GPR68 WWOX NGF L3MBTL1 PFDN6 P2RY2 IRS1 LCN2 RBM5 ABL1 PPRC1 NPC1 CR1L IRAK2 PITX2 GNB2 RPS18 TLR4 C1QA FGF10 PIAS3 IL10RA TET2 MED1 CTNNB1 EGR2 SEMA3F ISL1 MEFV APOA1 CBFB PAX4 TACR1 EOMES JAG1 UPF2 ILF3 SATB1 CTSB ITGAM CHD4 BSG NCF4 EFNB1 TP53 F2R SENP6 GNB1 PLA2G5 BCL2L1 JAK1 BTBD7 CCL15 LPIN1 PTK6 ANXA2 FGA DDX5 FEZF1 AQP11 CIDEC IL15 PROCR BPI ADAM17 RBPJ HEYL COL18A1 MET CYSLTR2 DKK1 SCGB1A1 NOD2 STX11 IFNB1 CBX7 DPP4 CEACAM1 FUT8 POU4F1 PLCL1 ASXL1 MYH11 TYMS AFP AGTR1 IL17C MTF1 F3 UTS2R MMP1 PKM IL6R TGIF1 TFAP2A PTP4A3 SHH FBXW8 ELANE C5 CEBPB RAC1 PRKCD STK11 MEOX2 SERPINB7 INHBA CD5 CCR5 AHSG SNAI1 HAMP MAPK8 L1CAM PER2 MYOC TNFRSF1B GFRA2 GRHL2 ERVW-1 CXCL8 TFAP2C MAPK9 EGF IL18 SYK EIF2AK3 PRKD1 AR PSMB10 MGAT3 PSMB9 IRF8 IRF3 EFNA1 SND1 WNT5A ETV4 EFNA4 PNPT1 TLR10 CDKN2A WNT7B KDR MDGA2 PYCARD SASH1 LYL1 ACVRL1 ITGA5 RPL12 DDB2 IL1R1 IRAK1 FGF21 ONECUT1 HNF4A CXCL6 HSPG2 IL17A VDR PLCE1 LTB4R2 NOD1 CPEB3 SIM1 ANKRD17 EFNA2 GSC FGF1 EZR TNC SELL TNIP1 BTC COMMD1 RPRD1A PTPRA CLDN7 MAP2K6 ABCA1 NCOA4 IL27 CYP1A1 PTGES3 RUNX2 PLA2G2A RPS15 CREB1 CYBA GREM1 RUNX1 EIF4E XIAP TRAF3 RAMP1 IL7R DCN CYLD SRA1 IL33 HOXA7 SERTAD2 IL11RA OSMR DAB1 KL PFDN5 FH TRADD PRDM5 VEGFD CAMK4 XBP1 TGFA A2M CDKN3 NCOA2 EPN3 MSLN GH1 RNASEL FOXF2 IL4 NRL NKX2-3 ARNT2 LIF EPO TXN PROK2 HPX PLCG2 VHL SFN DCLK1 SLC39A8 SRF SOD2 PRKD2 MTPN CCL18 NR4A2 MMP7 ITGA4 JUNB GNA15 IKZF1 CD38 BIRC3 TNFAIP8 NLRP12 AVP NRXN1 TCF4 IGFBP7 SERPINC1 ACTN4 LDLR TXNDC5 TWIST1 UFD1 TGFBR3 FGG CHADL ZFP36 NR3C2 KNG1 HOXB7 TCF3 HNRNPA2B1 NFATC3 CMA1 S1PR1 C1QTNF1 TMPRSS4 F2RL1 DCAF1 INHA MAP3K1 RUNX3 ACKR3 CLU PSEN2 HOXC8 SAFB TICAM1 PSMB8 PROS1 RTN4 EGFR EZH2 PRKAA2 KMT2D IL19 EFEMP2 MSC CTSS FOS PLAA SULT2B1 NAA30 CTSK IRF6 KITLG LY96 HMOX1 RIPK3 PTGER2 TSC22D1 OSM LY6E CTSC CITED2 IL17RA PARG CD40LG STK4 KEAP1 HIF3A HLX TGFB3 NR1H2 RARB MAPK3 S100A7 TXNIP SPP1 LTB4R SOX3 TOX HMGA1 SQSTM1 SCGB3A2 NOG CDX2 FGFR2 MRTFA OLR1 E2F1 LPL HOXB5 STAT3 FOXC2 NCOR1 PAF1 LIPE OGA LEPR ESR2 DDIT3 TRIM28 SCD SOCS3 CYP1A2 PRKAG3 IGFBP2 MYC TSC22D3 EGLN1 FST MSX1 SAMD4A F2 FOXO1 RPS3 CES1 TNFSF11 TRA2B ITGB4 PPIF S1PR2 CAT IGF2BP1 DERL1 JAK2 NPPB TNFRSF12A NCK2 SERPINA1 IL25 FHL2 EED FOXA3 EPAS1 NOX4 CASP4 BCL2 GNAI3 HMGB1 SERPINF1 FASLG HTRA1 PKNOX1 SLC2A1 ATOH7 CSF3 PRMT2 CLCN5 SPON2 FOXL2 SPDEF FBXO32 DUSP5 PELP1 S100A6 CCL3L3 SMARCA4 AGT CLEC7A PTX3 IGFBP5 MST1 AKIRIN2 H2AX TP63 MITF ID2 MYB ATG7 PURB CSF1 NFKB2 TIMP1 FGF3 KLF4 TRIM71 IL32 MMP2 ASXL2 MAPK10 APOH HABP2 FABP4 EDNRB TBX5 RB1CC1 FOSL1 SGPL1 ATM CD9 CEBPD PTEN ITGAV REV1 TRPV4 PRKAA1 LPAR2 PPARD MAFB HS6ST1 PLA2G4A PLAU HRAS RHOJ PPID BLVRA GBX2 FGFR3 FAT1 PIN1 G0S2 CCN1 GAB2 SOCS6 HEY2 IFNAR1 PKP2 ZYX SCUBE3 EP300 TENM1 CXCL12 MTA1 GNA13 IL11 SMARCA2 ARRB1 LONP1 SOX5 NEUROG1 FOXO4 MAPK1 NCOR2 H1-6 GNRH1 ATF6 MYH9 GIPC1 HSP90AA1 FSHB DSPP IL9R PARP1 CRY2 NQO2 BMP6 PTPN1 GABBR2 PRKCQ ACVR1 MECP2 MYCN IL37 CD300LF BMP7 STAT1 MAP3K7 ZNF350 EBF1 ACKR1 C3 TNFSF12 ING4 SUMO3 PIM3 SUMO2 SLC16A3 LGALS3 IL1A LRPAP1 TNFRSF14 CD3E TGFBR2 RLN2 ITGAX TYROBP P2RY4 IFNG SERPINE1 TAF1 HSPB6 RPL15 TLR7 BMI1 KRT17 CARM1 IDH1 PLD1 CTF1 PLN NFASC FGF19 CSF2 MAP2K3 RPL11 TNFRSF11B HTATIP2 DYSF MKNK1 PDLIM2 ETV5 BPIFA1 GLP1R S100A12 GSK3A LRRC26 ADA TANK PAEP ASCL1 FKBP1A FOXO3 BTK IFNA2 PTPN6 FGF7 JAG2 RASSF1 JUND FLCN POR ATF2 FBN1 ERG AHR PDGFB OGG1 RAB7B BRD4 PRKCZ PPP2CA GRP ITGB3 CTSG SMAD5 PIAS2 NAB2 PLAUR HBEGF ID1 GNG2 DMP1 PELI1 SRC SEMA7A COL17A1 TREM1 TOR2A NUMBL ANPEP PER1 PAX7 CNTFR KLF2 ST14 ITGB6 ARRB2 SPINT2 ST8SIA1 FOXM1 BSCL2 HOXC6 TNFRSF9 CHD7 PTAFR CAMP SOX4 PRKCB PELI2 HIC1 GDF9 TLR1 TFE3 EIF2AK2 FGFR1 MBP SUPT16H SLPI PAPPA SREBF1 BIRC2 NKX3-1 LTBR SRSF6 TP73 STK40 PON1 SOAT1 IKBKB YBX1 RAC2 HIF1A NREP LAMC2 AGER TFRC KLF9 GLI1 IRAK4 TAF4B PIP5K1A SGMS1 TIMP3 TNFAIP3 FRK DUSP1 NRF1 MAPK7 ENG NDFIP2 CLEC11A
